Paper: PMC9498391
Source: Rummagene, which extracts columns of genes from supplementary tables. Genes are given as human symbols even where the study used another organism, and not in the table's order.

Column: genes-13-01675.nxml--Gene
Caption: the significant genes associated with IRD, discussed in this section, has been outlined in **Table 1**  Summarises some of the significant genes associated with IRD described aboveCOL2A1SS18CERS2TIAM1TSTA3LDB2FAT3TYRZC3H11BCOL22A1BMP3PLCE1LOXL1BCL2BAXP53ATOH7
Genes (8): ATOH7, BMP3, CERS2, COL22A1, GFUS, LDB2, SS18, TIAM1
